Source: Rummagene, which extracts columns of genes from supplementary tables. Genes are given as human symbols even where the study used another organism, and not in the table's order.

Genes (554): AARS1 ABHD10 ABI1 ACAT1 ACAT2 ACLY ACO2 ACP1 ACTB ACTG1 ACTR2 ACTR3 ADAR ADK ADRM1 ADSS2 AGK AHCY AHNAK AIMP2 AIP AKAP12 AKR1A1 AKR1B1 ALCAM ALDH7A1 ALDH9A1 ANP32A ANP32E ANXA1 ANXA11 ANXA4 ANXA7 AP2A1 APEX1 APRT ARL6IP1 ARPC2 ASS1 ATIC ATP1B1 ATP5PO ATP6V0D1 ATP6V1B2 ATPAF2 ATXN7L3B BABAM2 BAG3 BOLA2 BPNT1 BRCC3 BSG BTF3 BUD31 C1QBP C9orf78 CACYBP CAND1 CAP1 CAPN1 CAPN2 CAPNS1 CAPZB CAST CBX5 CCAR2 CCT2 CCT3 CCT4 CCT5 CCT6A CCT7 CCT8 CD276 CD44 CD59 CD81 CD99L2 CDC42 CFL1 CHCHD1 CHCHD3 CHLSN CHORDC1 CISD2 CKAP4 CKB CLIC1 CLIC4 CLTB CLTC CMBL CNBP CNN3 CNPY3 CNPY4 COMT COPA COPB2 CORO1C COX6B1 COXFA4 CPNE3 CPT2 CPVL CRABP2 CRKL CS CSE1L CSRP1 CTPS1 CTSA CTSB CTSC CTSD CTSZ CWC27 CYB5R1 CYC1 DARS1 DAZAP1 DBNL DCTN1 DDAH1 DDB1 DDX1 DDX17 DDX39B DDX42 DDX5 DDX52 DDX6 DEK DFFA DHX9 DIS3 DLD DNAJA1 DNAJC7 DNM1L DPYSL2 DRAP1 DRG1 DSTN DUT DYNC1H1 DYNLL1 ECH1 ECHS1 EEF1B2 EEF1D EEF1G EEF2 EFTUD2 EIF1AX EIF2S1 EIF2S2 EIF2S3 EIF3B EIF3G EIF3J EIF3K EIF3L EIF3M EIF4G1 ELAVL1 ELOC EML4 ENO1 EPB41L2 EPRS1 ERC1 ERH ERO1A ESD ETF1 ETFA ETFB EXOSC1 EXOSC3 FAF2 FAM120A FAM3C FARSB FASN FEN1 FERMT2 FHL1 FKBP10 FKBP2 FKBP4 FKBP5 FLNA FLNB FLNC FSCN1 FUBP3 GALNT7 GAPDH GART GCSH GDI1 GDI2 GGCT GLG1 GLO1 GLRX3 GLUD1 GNG12 GORASP2 GOT2 GPC4 GRHPR GRSF1 GSTP1 GTF2I GUK1 H3C15 HADHA HAGH HAT1 HDGF HDLBP HINT2 HK1 HMGCL HMGCS1 HNRNPA2B1 HNRNPA3 HNRNPD HNRNPDL HNRNPF HNRNPH1 HNRNPK HNRNPL HNRNPM HNRNPR HNRNPU HNRNPUL1 HPRT1 HSD17B10 HSP90AA1 HSP90AB1 HSP90B1 HSPA1A HSPA4 HSPA4L HSPA8 HSPA9 HSPD1 HSPH1 HTATSF1 HUWE1 HYOU1 IDH2 IGF2BP2 IGF2R ILF3 IPO5 IPO7 IQGAP1 ITGAV ITGB1 JAM3 KHSRP KIF5B KIFBP KLC2 KPNA1 KPNB1 KRI1 LAP3 LDHA LDHB LMAN2 LMNB1 LPCAT1 LRRC47 LRRFIP1 LTA4H MAK16 MANF MAP1B MAP4 MAPK14 MAPRE1 MCM2 MCM3 MDH1 MDH2 MESD MGMT MIF MIX23 MRE11 MRPL53 MRPS25 MRTO4 MSN MTPN MYH10 MYH9 NAMPT NAPA NARS1 NASP NAXE NCAPD2 NCAPG NDUFB7 NDUFS5 NDUFV1 NHP2 NIT2 NONO NOP10 NOP2 NOP56 NOP58 NRDC NSUN2 NTMT1 NUBP1 NUBP2 NUMA1 NUP155 NUP88 NUP93 NUTF2 OAT OSTC PA2G4 PAICS PAIP1 PARK7 PARP1 PAXX PCBP1 PCBP2 PCMT1 PCNA PDCD6IP PDCL3 PDHA1 PDHB PDLIM1 PEBP1 PEPD PFN2 PGAM1 PGK1 PGLS PGM1 PGP PHF5A PHF6 PHGDH PIN1 PITRM1 PKM PLS3 PMPCB PMVK POLA2 POLR2G PPA1 PPIA PPIB PPIF PPM1G PPP2CA PPP2R1A PPP5C PRDX4 PRDX6 PREP PRKAR1A PRKCSH PRKDC PRMT1 PRNP PRPF19 PRPF38A PRPS1 PSIP1 PSMA4 PSMA5 PSMA6 PSMC1 PSMC4 PSMC5 PSMC6 PSMD1 PSMD10 PSMD12 PSMD13 PSMD4 PSMD6 PSMD9 PSME1 PSME3 PSPH PTGES3 PTPN11 PYCR2 RAB14 RAB21 RACK1 RAD21 RANBP2 RANGAP1 RAVER1 RBBP4 RBM14 RBM42 RBMS1 RCC1 RCC2 RELA RFC1 RHOA RHOG RNH1 RNPEP ROMO1 RPE RPL10 RPL12 RPL13A RPL14 RPL18A RPL22 RPL23 RPL24 RPL27A RPL3 RPL30 RPL32 RPL36 RPL4 RPL5 RPL7 RPL7A RPL9 RPLP1 RPS11 RPS12 RPS2 RPS21 RPS3 RPS3A RPS4X RPS5 RPS8 RRAS2 RRM1 RRP1B RSF1 RSL1D1 RSRC2 RTCB RTN4 RTRAF RUVBL1 RUVBL2 SCARB2 SCRN1 SEC16A SEC23IP SERBP1 SF3B1 SF3B3 SF3B5 SGTA SH3GL1 SHMT2 SLC25A22 SLC25A5 SLK SMC1A SMS SNRNP200 SNRNP40 SNRPD3 SOD1 SPTBN1 SRP19 SRP68 SRRT SRSF1 SSRP1 STAMBP STIM1 STIP1 STK24 STUB1 SUCLA2 SUGT1 TACO1 TAGLN2 TALDO1 TARS1 TBC1D15 TBCB TCP1 TIMM8A TLN1 TM9SF2 TM9SF3 TMED5 TMED7 TMPO TNPO1 TOP1 TPI1 TPT1 TRIM25 TSEN15 TSFM TSLIG3B TSSC4 TTC1 TUBA1C TUFM TWF2 TXN U2AF2 UBA1 UBE2M UCHL1 UPP1 UQCRC1 UQCRC2 UROD USP9X VCP VDAC1 VDAC2 VDAC3 VIM VPS51 WARS1 WDR1 XPO7 XRCC5 YARS1 YWHAB YWHAE YWHAH YWHAQ YWHAZ ZNF326 ZNF428 ZYX
Column: srep29808-s4.xls-Elution-Unnamed_3
Caption: Supplementary Table 3

Genes (162): ACTN4 ALDH2 ANP32A ANP32B ANXA6 ANXA7 ARPC2 ATIC CACYBP CALR CAND1 CAPN1 CBX5 CCT3 CCT4 CCT5 CCT7 CCT8 CFL1 CKAP5 CKB CLIC1 CLTC CNBP CTPS1 DAZAP1 DLAT DUT ECHS1 EEF2 EIF1AX EIF2S1 EIF3B EIF3E ELOC ENO1 ETFA FARSB FHL1 FLNA FSCN1 GAPDH GART GLO1 GOT2 GPI GSTO1 HDGF HINT1 HNRNPA1 HNRNPA2B1 HNRNPA3 HNRNPD HNRNPH1 HNRNPK HNRNPM HNRNPUL1 HSP90AA1 HSP90AB1 HSPA4 HSPA8 HSPA9 HSPD1 ILF3 KPNB1 LDHA LRPPRC MCM2 MCM4 MCM5 MDH1 MDH2 NAMPT NASP NDUFAB1 NONO NPM1 PAICS PCBP1 PCBP2 PCNA PDHA1 PEBP1 PFDN5 PGK1 PHGDH PKM PPA1 PPIA PPIB PPIG PPP5C PRKDC PRMT1 PRMT3 PRPF19 PRPF8 PSMA5 PSMB2 PSMD8 PSPH PTGES3 RABL6 RAC1 RAN RPL11 RPL12 RPL14 RPL17 RPL18 RPL18A RPL22 RPL23 RPL24 RPL3 RPL30 RPL32 RPL5 RPL7 RPL7A RPN1 RPS20 RPS29 RPS3 RPS3A RPS4X RPS5 RPS6 RUVBL2 S100A11 SF3A1 SLC25A3 SLIRP SNRNP200 SNRPF SRSF1 SRSF9 STIP1 STRBP STX7 TALDO1 TBCA TCP1 TOP1 TPI1 TPT1 TUFM TXN UBA1 UBE2M UCHL1 VAT1 VBP1 VCP VDAC1 VDAC2 VIM VPS35 YWHAE YWHAG YWHAQ YWHAZ
Column: srep29808-s4.xls-Beads-Unnamed_3
Caption: Supplementary Table 3

Genes (559): AARS1 ABHD10 ABI1 ACAT1 ACAT2 ACLY ACO2 ACP1 ACTB ACTG1 ACTR2 ACTR3 ADAR ADK ADRM1 ADSS2 AHCY AHNAK AIMP2 AIP AKAP12 AKR1A1 AKR1B1 ALCAM ALDH7A1 ALDH9A1 ANP32A ANP32E ANXA1 ANXA11 ANXA4 ANXA7 AP2A1 APEX1 APRT ARCN1 ARL6IP1 ARPC2 ASS1 ATIC ATP1B1 ATP5PO ATP6V0D1 ATP6V1B2 ATPAF2 ATXN7L3B BABAM2 BAG3 BOLA2 BPNT1 BRCC3 BSG BTF3 BUD31 C1QBP C9orf78 CACYBP CAND1 CAP1 CAPN1 CAPN2 CAPNS1 CAPZB CAST CBX5 CCAR2 CCT2 CCT3 CCT4 CCT5 CCT6A CCT7 CCT8 CD276 CD44 CD59 CD81 CD99L2 CDC42 CFL1 CHCHD1 CHCHD3 CHLSN CHORDC1 CISD2 CKAP4 CKB CLIC1 CLIC4 CLTB CLTC CMBL CNBP CNN3 CNPY3 CNPY4 COMT COPA COPB2 CORO1C COX6B1 COXFA4 CPNE3 CPT2 CPVL CRABP2 CRKL CS CSE1L CSRP1 CTPS1 CTSB CTSC CTSD CWC27 CYB5R1 CYC1 DARS1 DAZAP1 DBNL DCTN1 DDAH1 DDB1 DDX1 DDX17 DDX21 DDX39B DDX5 DDX52 DDX6 DEK DFFA DHX9 DIS3 DLD DNAJA1 DNAJC3 DNAJC7 DNM1L DPYSL2 DRAP1 DRG1 DSTN DUT DYNC1H1 DYNLL1 ECH1 ECHS1 EDC4 EEF1B2 EEF1D EEF1G EEF2 EFTUD2 EIF1AX EIF2S1 EIF2S2 EIF2S3 EIF3B EIF3G EIF3J EIF3K EIF3L EIF3M EIF4G1 ELAVL1 ELOC EML4 ENO1 ENO2 EPB41L2 EPPK1 EPRS1 ERC1 ERH ERO1A ESD ETF1 ETFA ETFB EXOSC1 EXOSC3 FAF2 FAM120A FAM3C FARSB FASN FBXL15 FEN1 FERMT2 FHL1 FKBP10 FKBP2 FKBP4 FKBP5 FLNA FLNB FLNC FSCN1 FUBP3 GAPDH GART GCSH GDI1 GDI2 GGCT GLG1 GLO1 GLRX3 GLUD1 GMPS GNG12 GORASP2 GOT2 GPC4 GRHPR GRSF1 GSTP1 GTF2I GUK1 H3C15 HADHA HAGH HAT1 HDGF HDLBP HINT2 HK1 HMGCL HMGCS1 HNRNPA2B1 HNRNPA3 HNRNPD HNRNPDL HNRNPF HNRNPH1 HNRNPK HNRNPL HNRNPM HNRNPR HNRNPU HNRNPUL1 HPRT1 HSD17B10 HSP90AA1 HSP90AB1 HSP90B1 HSPA1A HSPA4 HSPA4L HSPA8 HSPA9 HSPD1 HSPH1 HTATSF1 HUWE1 HYOU1 IDH2 IGF2BP2 ILF3 IPO5 IPO7 IQGAP1 ITGAV ITGB1 JAM3 KHSRP KIF5B KIFBP KLC2 KPNA1 KPNB1 KRI1 LAP3 LDHA LDHB LMAN2 LMNB1 LPCAT1 LRRC47 LRRFIP1 LTA4H MANF MAP1B MAP4 MAPK14 MAPRE1 MCM2 MCM3 MCM4 MDH1 MDH2 MESD MGMT MIF MIX23 MRE11 MRPL53 MRPS25 MRTO4 MSN MTPN MYH10 MYH9 NAMPT NAPA NARS1 NASP NAXE NCAPD2 NCAPG NDUFB7 NDUFS5 NDUFV1 NHP2 NIT2 NONO NOP10 NOP2 NOP56 NOP58 NRDC NSF NSUN2 NTMT1 NUBP1 NUBP2 NUP155 NUP88 NUP93 NUTF2 OAT OCIAD1 OSTC PA2G4 PAICS PAIP1 PARK7 PARP1 PAXX PCBP1 PCBP2 PCMT1 PCNA PDCD6IP PDCL3 PDHA1 PDHB PDLIM1 PEBP1 PEG3 PEPD PFN2 PGAM1 PGK1 PGLS PGM1 PGP PHF6 PHGDH PIN1 PITRM1 PKM PLS3 PMM2 PMPCB PMVK POLA2 POLR2G PPA1 PPIA PPIB PPIF PPIG PPM1G PPP2CA PPP2R1A PPP5C PRDX4 PRDX6 PREP PRKAR1A PRKCSH PRKDC PRMT1 PRPF19 PRPF38A PRPS1 PSIP1 PSMA4 PSMA5 PSMA6 PSMC1 PSMC4 PSMC5 PSMC6 PSMD1 PSMD10 PSMD12 PSMD13 PSMD4 PSMD6 PSMD9 PSME1 PSME3 PSPH PTGES3 PTPN11 PUF60 PYCR2 RAB14 RAB21 RACK1 RAD21 RANBP2 RANGAP1 RBBP4 RBM14 RBM42 RBMS1 RCC1 RCC2 RELA RFC1 RHOA RHOG RNH1 RNPEP ROMO1 RPA1 RPE RPL10 RPL12 RPL13A RPL14 RPL18A RPL22 RPL23 RPL24 RPL27A RPL3 RPL30 RPL32 RPL36 RPL4 RPL5 RPL7 RPL7A RPL9 RPLP1 RPS11 RPS12 RPS2 RPS21 RPS3 RPS3A RPS4X RPS5 RPS8 RRAS2 RRM1 RRP1B RSF1 RSL1D1 RSRC2 RTCB RTN4 RTRAF RUVBL1 RUVBL2 SCARB2 SCRN1 SEC16A SEC23IP SEPTIN7 SEPTIN9 SERBP1 SF3B1 SF3B3 SF3B5 SGTA SH3GL1 SHMT2 SLC25A22 SLC25A5 SLK SMC1A SMS SNRNP200 SNRNP40 SNRPD3 SNX5 SOD1 SPTBN1 SRP19 SRP68 SRRT SRSF1 SSRP1 STAMBP STIM1 STIP1 STK24 STUB1 SUCLA2 SUGT1 TACO1 TAGLN2 TALDO1 TARS1 TBC1D15 TBCB TCP1 TIMM8A TLN1 TMED5 TMPO TNPO1 TOP1 TPI1 TPT1 TRIM25 TSEN15 TSFM TSLIG3B TSSC4 TTC1 TUBA1C TUBB4A TUFM TWF2 TXN U2AF2 UBA1 UBE2M UBE2S UCHL1 UQCRC1 UQCRC2 USP9X VCP VDAC1 VDAC2 VDAC3 VIM VPS51 WARS1 WDR1 XPO7 XRCC5 YARS1 YWHAB YWHAE YWHAH YWHAQ YWHAZ ZNF326 ZNF428 ZYX
Column: srep29808-s9.xls-Id_Proteins_containing_Persulf-Gene_ID
Caption: Supplementary Table 8

Genes (489): AARS1 ABCE1 ABHD10 ACAD9 ACAT1 ACAT2 ACLY ACO2 ACP1 ACTB ACTG1 ACTR3 ADAM10 ADK ADRM1 ADSL ADSS2 AGK AHCY AIMP1 AIMP2 AIP AK2 AKR1A1 AKR1B1 ALDH5A1 ALDH7A1 ALDH9A1 ALDOA ANP32E ANXA1 ANXA11 ANXA4 ANXA6 ANXA7 AP2A1 APEX1 APRT ARPC2 ASS1 ATIC ATP1A1 ATP5PO BOLA2 BSG BUD31 C1QBP C8orf33 CACYBP CAD CADM1 CALR CAND1 CAP1 CAPNS1 CAPZA2 CAPZB CAST CCDC47 CCT2 CCT3 CCT4 CCT5 CCT7 CCT8 CD276 CD44 CD59 CD81 CDC42 CELF1 CFL1 CHORDC1 CKB CLIC1 CLIC4 CLTC CMC4 CNBP CNN3 CNPY2 CNPY3 COA7 COMT COPB1 COPB2 COTL1 COX6B1 COXFA4 CPNE3 CRABP2 CS CSE1L CSRP1 CTBP1 CTBP2 CTNND1 CTPS1 CTSB CTSC CTSD CXXC1 CYB5R3 DARS1 DBNL DCTN4 DDAH1 DDB1 DDX1 DDX17 DDX18 DDX21 DDX27 DDX39B DDX42 DDX5 DEK DENR DHX15 DHX9 DLD DNAJA1 DNAJC3 DNM1L DNMT1 DPYSL2 DSTN DUT DYNC1H1 DYNLL1 ECH1 ECHS1 EEF1B2 EEF1G EEF2 EFTUD2 EIF1AX EIF2S1 EIF2S2 EIF2S3 EIF3B EIF3D EIF3J EIF3K EIF3L EIF3M EIF4A1 EIF4E EIF4G1 EIF4H ELOC ENO1 ENO2 ENOPH1 EPHA2 EPPK1 EPRS1 ERGIC3 ERLIN2 ERO1A ERP44 ETFA ETFB EXOSC3 EXOSC7 EXOSC9 FAF2 FAM20B FAM3C FARSB FASN FASTKD5 FECH FEN1 FHL1 FKBP10 FKBP4 FLNA FLNC FNTA FSCN1 FTO FUBP3 GAPDH GAR1 GART GCLM GDI1 GDI2 GGCT GLG1 GLO1 GLRX3 GLUD1 GMPS GNB1 GOT2 GPI GSTP1 HADHA HARS1 HINT1 HK1 HNRNPA2B1 HNRNPA3 HNRNPD HNRNPDL HNRNPF HNRNPH1 HNRNPK HNRNPL HNRNPM HNRNPR HNRNPU HNRNPUL1 HPRT1 HSD17B10 HSD17B12 HSP90AA1 HSP90AB1 HSP90B1 HSPA1A HSPA4 HSPA8 HSPBP1 HSPD1 HSPH1 HYOU1 IDH3A IGF2R ILF3 IPO5 IPO7 ITPA KHSRP KIF2A KIF5B KPNB1 LARS1 LMAN2 LPCAT1 LRP1 LRPPRC LRRC47 LTA4H MAPRE1 MCM2 MCM3 MCM4 MCM5 MCM6 MCM7 MDH1 MDH2 MIF MRTO4 MTAP MTHFD1L MTPAP MTPN MYH9 MYO18A NAPA NARS1 NASP NDUFA8 NDUFB7 NDUFS8 NIT2 NONO NOP2 NOP56 NPLOC4 NPM3 NSUN2 NTMT1 NTPCR NUBP2 NUP210 NUP62 NUTF2 OAT OCIAD1 OSTC PA2G4 PAICS PARK7 PARP1 PCBP1 PCBP2 PCBP3 PCMT1 PCNA PDCD6IP PDHA1 PDIA3 PDLIM1 PDXDC1 PEBP1 PEPD PFAS PFKP PGAM1 PGK1 PGP PHF5A PHGDH PIGT PIN1 PKM PLS3 PLXNB2 PMPCA PMPCB PNP POFUT1 POLD2 PPA1 PPA2 PPIA PPIG PPP2CA PPP2R1A PPP5C PRDX1 PRDX4 PRDX6 PREP PRIM2 PRKCSH PRKDC PRMT1 PRNP PROCR PRPF19 PRPS1 PSMA1 PSMA4 PSMA6 PSMC3 PSMC4 PSMC6 PSMD1 PSMD12 PSMD2 PSMD4 PSME1 PTGES3 QTRT2 RAB14 RAB21 RAB34 RAC1 RACK1 RAD21 RAN RANBP1 RANGAP1 RARS1 RAVER1 RBM14 RBM39 RCC1 RCC2 RHOA RHOC RHOG RNASEH2C RNH1 RNPEP ROMO1 RPA1 RPA2 RPL10 RPL10A RPL12 RPL14 RPL18 RPL18A RPL22 RPL23 RPL24 RPL27A RPL3 RPL30 RPL32 RPL36 RPL4 RPL5 RPL7A RPL9 RPS11 RPS12 RPS2 RPS21 RPS27A RPS3 RPS3A RPS4X RPS5 RPS8 RRM1 RSL1D1 RTCB RUVBL1 S100A11 SCARB2 SDHA SERBP1 SF3A1 SF3B1 SF3B3 SH3GL1 SHMT2 SLC25A5 SMARCA5 SMS SNRNP200 SNRPD3 SNU13 SNX5 SOD1 SRM SRP9 SRRT SRSF1 SSB SSRP1 STAMBP STIP1 SUCLA2 SURF4 TACO1 TALDO1 TARS1 TBC1D15 TBCB TCP1 THOC2 THOP1 TLN1 TM9SF2 TM9SF3 TM9SF4 TMED7 TMPO TNPO1 TOP1 TPI1 TPT1 TRAP1 TRIM25 TRIM28 TSLIG3B TSSC4 TUBA1C TUBB8 TUFM TXN U2AF1 U2AF2 UBA1 UBA2 UBE2I UBE2L3 UBE2M UBE2N UBE2O UBE2Z UCHL1 UGGT1 UPF1 UPP1 UQCRC1 UROD USP5 VCP VDAC1 VDAC2 VIM WARS1 WDR3 XRCC5 XRN2 YARS1 YWHAE YWHAQ YWHAZ ZNF326
Column: srep29808-s6.xls-Elution-Unnamed_3
Caption: Supplementary Table 5

Genes (712): AARS1 ABCE1 ABCF1 ABHD10 ACAT1 ACAT2 ACBD3 ACIN1 ACLY ACOT7 ACOT9 ACTB ACTG1 ACTL6A ACTN4 ACTR1A ACTR2 ACTR3 ADAR ADRM1 ADSS2 AGPS AHCY AHNAK AHSA1 AIMP1 AIP AK2 AKAP12 AKAP8L AKR1B1 ALDH18A1 ALDH7A1 ALDOA ANP32A ANP32B ANP32E ANXA1 ANXA11 ANXA6 ANXA7 AP1B1 AP1G1 AP2A2 AP2B1 AP2M1 AP3D1 API5 APIP ARCN1 ARL3 ARPC2 ASS1 ATAD1 ATIC ATP1A1 ATP2A2 ATP5F1C ATP5PD ATP6V1G1 ATXN10 ATXN2 BAG2 BAG3 BAZ1B BCCIP BLVRA BMS1 BOLA2 BOP1 BPNT1 BZW1 C1QBP CACYBP CALR CAND1 CAP1 CAPN1 CAPN2 CAPNS1 CAPZA1 CAPZB CASP3 CAST CBR1 CBS CBX1 CCAR1 CCDC47 CCT2 CCT3 CCT4 CCT5 CCT7 CCT8 CDC37 CDC42 CFL1 CHERP CHORDC1 CKAP5 CKB CLIC1 CLIC4 CLTA CLTC CMBL CMSS1 CNBP CNN2 CNN3 COLGALT1 COPA COPB1 COPB2 COPG1 COPS2 COPS4 CORO1B CORO1C COXFA4 CPNE1 CPNE3 CPSF6 CRABP2 CRYZ CS CSDE1 CSE1L CSK CSRP1 CSRP2 CSTB CSTF2 CTCF CTPS1 CUL1 CUL2 CWC27 CYC1 DARS1 DARS2 DAZAP1 DBNL DDB1 DDOST DDX17 DDX18 DDX21 DDX39A DDX39B DDX41 DDX46 DDX5 DDX6 DENR DFFA DHCR7 DHX57 DHX9 DIAPH1 DIS3 DLD DNAAF5 DNAJA2 DNAJC11 DNAJC7 DNAJC9 DNM1L DPM3 DPP3 DPYSL2 DSP DSTN DTYMK DUT DYNC1H1 DYNLL1 DYNLT3 ECH1 ECHS1 EDC3 EEF1B2 EEF1D EEF1G EEF2 EFTUD2 EIF1AX EIF2B3 EIF2S2 EIF3B EIF3D EIF3E EIF3G EIF3I EIF3J EIF3K EIF3L EIF3M EIF4EBP1 EIF4H ELAVL1 ELOC EMG1 ENO1 ENTR1 EPB41L2 EPPK1 EPRS1 ERP44 ESD ETF1 ETFA ETFB EXOSC3 EXOSC5 FABP5 FARSB FASN FEN1 FHL1 FKBP1A FKBP4 FKBP5 FKBP8 FLNA FLNB FLNC FSCN1 FTSJ3 FUBP1 FUBP3 G3BP1 GANAB GAPDH GART GCAT GDI1 GDI2 GLO1 GLUD1 GLUL GMPS GNAI2 GNAI3 GNB1 GNB2 GNG12 GOT2 GPI GPKOW GPSM1 GRWD1 GSS GSTM3 GSTO1 GTF2F2 GUK1 HADHA HAGH HDAC2 HDGF HDGFL2 HDLBP HINT1 HK1 HMGCS1 HNRNPA0 HNRNPA1 HNRNPA2B1 HNRNPA3 HNRNPD HNRNPDL HNRNPF HNRNPH1 HNRNPH2 HNRNPK HNRNPM HNRNPR HNRNPU HNRNPUL1 HOOK1 HPRT1 HSD17B10 HSD17B12 HSD17B4 HSDL2 HSP90AA1 HSP90AB1 HSP90B1 HSPA1A HSPA4 HSPA4L HSPA8 HSPA9 HSPBP1 HSPD1 HSPH1 HUWE1 HYOU1 IARS1 IARS2 IDH2 IDH3A IGF2BP1 IGF2BP2 ILF3 IMPDH2 IPO5 IPO7 IQGAP1 IVD JMJD6 KCTD12 KDM3B KDSR KHSRP KIF11 KIF5B KLC2 KPNB1 KTN1 LAMTOR2 LAP3 LDHA LETM1 LMNB1 LONP1 LRBA LRPPRC LRRC59 LRRFIP1 LSM14A LTA4H LUC7L2 MACROD1 MACROH2A1 MAPK1 MATR3 MAZ MCCC2 MCM2 MCM3 MCM4 MCM5 MCM6 MCM7 MCMBP MDH1 MDH2 ME2 MESD MIF MIMS2 MLEC MRE11 MRPS5 MRTO4 MSH2 MSH6 MTCH2 MTPAP MTPN MYBBP1A MYH10 MYH9 NAA15 NAMPT NARS1 NASP NCAPD2 NDUFS1 NDUFS6 NDUFV1 NHLRC2 NMD3 NNT NONO NOP10 NOP2 NOP56 NOP58 NPM1 NSF NSUN2 NUBP2 NUDT5 NUMA1 NUP155 NUP214 NUP93 NUP98 NUTF2 OAT OCIAD2 OLA1 OSBP OSTC OTUB1 OXA1L OXCT1 P4HB PA2G4 PAFAH1B1 PAICS PAIP1 PARK7 PARP1 PAXX PCBP1 PCBP2 PCBP3 PCNA PCYOX1 PDCD11 PDCD4 PDHA1 PDHB PDLIM1 PEBP1 PELO PEPD PFAS PFDN5 PGAM1 PGD PGK1 PGLS PGM1 PGP PHF6 PHGDH PIN1 PITRM1 PKM PLEC PLRG1 PLS3 PLXNB2 PM20D2 PMPCA PMVK PNP POLA1 POLD1 PPA1 PPIA PPIB PPIF PPIG PPME1 PPP1R7 PPP2CA PPP2R1A PPP4C PPP5C PPP6R3 PRDX1 PRDX4 PRDX6 PRKAG1 PRKAR1A PRKCSH PRKDC PRMT1 PRMT3 PRP4K PRPF19 PRPF38A PRPF8 PRPS1 PSAT1 PSMA1 PSMA4 PSMA5 PSMA6 PSMB2 PSMB3 PSMC1 PSMC3 PSMC5 PSMC6 PSMD1 PSMD10 PSMD11 PSMD12 PSMD2 PSMD8 PSME3 PSME3IP1 PSPH PTBP1 PTGES3 PTPN1 PTRH2 QDPR RAB14 RAB21 RAB3GAP1 RAB7A RABL6 RAC1 RAC3 RACK1 RAD50 RAN RANBP1 RANGAP1 RARS1 RBBP4 RBM25 RBM26 RBM28 RBM39 RCC1 RCC2 RECQL REEP5 RFC3 RHOA RHOC RHOG RNH1 RNPEP RO60 RPA1 RPL10 RPL10A RPL11 RPL12 RPL13A RPL14 RPL17 RPL18 RPL18A RPL22 RPL23 RPL24 RPL27A RPL28 RPL3 RPL30 RPL32 RPL34 RPL36 RPL4 RPL5 RPL7A RPL8 RPL9 RPN1 RPS11 RPS12 RPS15A RPS2 RPS20 RPS26 RPS27A RPS29 RPS3 RPS3A RPS4X RPS5 RPS6 RPS8 RRM1 RRS1 RSL1D1 RTCB RTN4 RTRAF RUVBL1 RUVBL2 S100A11 SAE1 SCRN1 SDHA SDHB SEC13 SEC16A SEC23B SEC31A SERBP1 SERPINB6 SF1 SF3A1 SF3B3 SF3B5 SGTA SHMT2 SKP1 SLC1A5 SLC25A1 SLC25A24 SLC25A3 SLC25A4 SLC25A5 SLK SMARCA1 SMARCA5 SMC1A SMC3 SMNDC1 SMS SMU1 SNRNP200 SNRPC SNRPD2 SNRPD3 SNRPF SNU13 SNX12 SNX3 SNX5 SOD1 SPTAN1 SPTBN1 SRM SRP68 SRP72 SRP9 SRPRB SRRT SRSF1 SRSF3 SRSF7 SRSF9 SSB SSRP1 SSU72 STIP1 STRAP STUB1 SUGT1 SUPT16H SURF4 TAGLN2 TALDO1 TARS1 TBC1D15 TBCA TBCB TBCD TCP1 TES THOP1 TLN1 TM9SF3 TMEM147 TMPO TNPO1 TOMM34 TOMM70 TOP1 TP53 TPI1 TPT1 TRAP1 TRIM28 TRIP13 TRMT10C TSFM TUBA1C TUBB6 TUBB8 TUFM TXN TXNDC5 U2AF2 U2SURP UBA1 UBA2 UBA6 UBE2L3 UBE2M UBE2N UCHL1 UMPS UPF1 UQCRC1 UQCRC2 USP14 VAT1 VBP1 VCL VCP VDAC1 VDAC2 VDAC3 VIM VPS35 WAPL WARS1 WDFY1 WDR1 WDR77 XPO1 XPO5 XPO7 XRCC5 XRN2 YARS1 YJU2 YTHDF2 YWHAE YWHAG YWHAH YWHAQ YWHAZ ZFPL1 ZFR ZNF207
Column: srep29808-s6.xls-Beads-Unnamed_3
Caption: Supplementary Table 5

Paper: PMC4944133 (part 2 of 2)
